Paper: PMC10138851
Gene lists read by software from the paper's tables and supplementary files (Rummagene). Names were converted to human gene symbols, whatever the organism studied; row order is not kept.

Column: ppat.1011163.s002.xlsx-CRISPR_guide_sequences-Target_gene
Caption: also constitutively expresses mCherry. All sgRNA sequences used in this study are listed in **S2 Table**  List of CRISPR guide sequences used in this study.(XLSX)  Click here for additional data file
Genes (33): AGO2 AHNAK AHNAK2 AHR AIP ATXN2 BAG2 CASK FAM120C HELZ KIF26B LARP4B MAGED1 MYCBP2 NCKAP5L PABPC1 PABPC4 PLEKHA6 POLR2A POLR2B POLR2C PUM1 RBMS1 RBMS2 RBPMS SEC16A SQSTM1 TKT TNRC6A UBAP2L USP54 XRN1 ZYX
